Paper: PMC5564444
Source: Rummagene, which extracts columns of genes from supplementary tables. Genes are given as human symbols even where the study used another organism, and not in the table's order.

Column: v1.xml-Table_1-Unique_Subunit
Genes (5): SMARCC2 BAZ1A ATRX KAT5 INO80
